Paper: PMC6122146
Source: Rummagene, which extracts columns of genes from supplementary tables. Genes are given as human symbols even where the study used another organism, and not in the table's order.

Column: mmc1.docx-0-GeneName
Caption: Supplementary material
Genes (8): PPP1R15A DHRS9 SPNS2 RPL10 OSGIN1 HMOX1 TIPARP ATF3
